Paper: PMC9251313
Source: Rummagene, which extracts columns of genes from supplementary tables. Genes are given as human symbols even where the study used another organism, and not in the table's order.

Column: Table_1.docx-1-Top_10_DE_genes_by_LogFC
Caption: and downregulated genes labeled by logFC are shown in the right panel (Figure 1C, **Supplementary Table S1**)  Click here for additional data file
Genes (7): NPL, CCR4, CHRM3, MAMDC2, FAM78B, LYVE1, SCN1B
